Source: Rummagene, which extracts columns of genes from supplementary tables. Genes are given as human symbols even where the study used another organism, and not in the table's order.

Genes (317): RBL1, MTREX, EIF3C, DOK5, FXR1, MYEF2, ZNF761, SETDB2, SPRY1, FAM161A, PNRC2, LSM14A, SLTM, LHX2, PWP1, LRCH3, ZNF670, GMPS, ZNF397, ZSCAN30, NOL10, ZNF583, SYNCRIP, ZNF569, YWHAE, PSIP1, FASTKD1, TNRC6B, CDKN1B, VPS26A, FER, POLI, MCPH1, FGF11, USP1, DEK, SMC5, ZNF320, SMC1A, ZNF254, SPOP, DENND6A, ZNF566, DHX36, AGO4, CAPN7, THAP12, PNN, VPS45, ZFP37, CWC25, LZIC, VIRMA, WDR1, DENR, RRP15, TGFB2, PLAA, LRRFIP2, AIDA, NADK2, PRPF38B, FIP1L1, N4BP2L2, ZNF606, NEDD9, KIAA1143, ZFC3H1, ZFP82, SENP6, PPIG, KTN1, CNOT12, EIF3J, SDC3, NOL11, METTL14, ZNF844, ZNF616, WWC1, SMC4, SLC6A11, ATOSA, MCUR1, ERI1, ING2, BPTF, FYN, ODF2L, FASTKD2, PRPF40A, COIL, RSBN1L, NOVA1, EIF3A, FAM184A, GTPBP4, NCBP3, TSLIG3B, UPF2, ING3, SSB, TNIK, PYROXD1, ZFP69B, RSRC2, NUDT3, RIOK2, CBX5, ERICH1, PPP1R26, LIN52, GABPB1, POLD3, NIN, ZNF26, ZNF92, ZNF675, CWC22, PHACTR3, DCLRE1A, TAF1, UACA, NBPF1, UBE2V1, KCNRG, ZNF567, COQ7, FAM241A, MIOS, CEP63, OSBPL6, CHD2, CCNK, SRP54, ZNF845, AASDH, RBM17, MSH6, TAF1B, UBE2Q2, NAA35, ESF1, LRIF1, BRWD3, ELMOD2, FERMT2, ZNF519, SCAND3, ADAM17, CHD4, BCLAF3, PDGFC, RBM25, HAUS3, KCTD3, PCDH18, OGFOD1, NCAN, PTPN21, SLC30A5, OTX1, YTHDC1, SMURF2, HDIP1, ZNF395, EIF5B, USPL1, CNOT8, MACF1, ZNF418, CBX3, CHSY1, ZNF43, USP15, LUC7L2, USP49, ZNF417, PHAX, RNF138, ZNF347, WDR43, BAZ1B, ANKHD1, SUZ12, ALMS1, NKTR, SLC30A10, GDI2, GIGYF2, ZC3H13, PARP11, CCDC82, CYFIP1, DDX20, KDM5A, PHTF2, MCL1, ZNF14, FCHSD2, LRP5, HEMK2, SRFBP1, PPIL4, SMC3, AGRN, IFT38, INTS8, ERCC5, BCL10, FCF1, SNX7, SPG11, POLR1F, IWS1, MAP2K6, NT5C3A, RINT1, KIFC3, ZNF660, PPP6R3, ITSN1, FZD4, MGME1, PDE3B, ELP2, ZNF429, PHACTR4, SHTN1, C9orf78, MFAP1, ZNF681, CDC5L, ZNF662, MSH3, ZNF426, SREK1, ZNF223, CEP44, METTL16, BIRC2, YIPF4, ZNF326, MSH2, ZNF480, TAF15, TARS1, HMGB3, RECQL, ELOVL2, RSF1, TFAM, SELENON, HAS2, ARID4B, ZNF75A, ARRDC3, HMGB1, HNRNPA2B1, EIF2S3, DDX18, DOCK7, PHF21A, UBA2, CEP290, TMA16, SCUBE1, EIF2A, GSTCD, ETAA1, TERF1, EXOG, WDR75, RBL2, CWF19L2, TMPO, CEP192, SLC38A9, ZNF138, RALA, BTBD7, PRRC2C, CEP57L1, ZNF160, TAF3, HNRNPH3, NKAIN3, AKAP7, PTPRZ1, ZNF431, G2E3, RALGAPA2, MTERF1, CDCA7L, RIOK1, NUCLEOLIN, TNRC6A, IK, HAUS2, TXNL4B, RMI1, SNRNP48, EPS8, POU2F1, WDR89, TIAL1, MAP4K4, ZNF136, LARS1, PPP1R12A, CUL3, ZIK1, UHRF2, TUT4, ZNF652, HTATSF1, RO60
Column: 12031_2015_641_MOESM9_ESM.xls-Sheet1-Module22

Genes (316): ATOSA, ZNF480, UPF2, ZNF75A, SPRY1, RBM17, LRRFIP2, HDGFL3, HDIP1, ERI1, ZNF681, SLC6A11, PRPF40A, ELP2, CUL3, TNRC6B, HNRNPH3, HTATSF1, CWF19L2, MSH3, ING3, TAF1, ZNF845, RECQL, NKTR, FAM161A, ARID4B, NOL11, CCNK, TNRC6A, VPS26A, MTREX, ZNF14, PTPN21, COQ7, PHACTR4, GMPS, RBM25, PPP1R12A, IK, LUC7L2, PTPRZ1, POLR1F, CHD4, SNX7, VPS45, ZNF138, HMGB3, MCPH1, SMC3, YWHAE, DENR, ZNF395, SPOP, WDR1, ERCC5, ZNF92, CEP192, IWS1, BRWD3, NCAN, MGME1, MSH2, DDX20, KCTD3, AGRN, ZNF616, TGFB2, PWP1, SLC30A10, BTBD7, TAF1B, EIF3A, PRPF38B, SLC30A5, TARS1, ZFP82, KCNRG, HAUS3, HMGB1, CHSY1, ZSCAN30, TXNL4B, TUT4, GABPB1, EIF2S3, PPP1R26, PDGFC, RBL2, WDR43, OTX1, FCF1, FASTKD2, ZNF844, SMC1A, FIP1L1, USP49, SMURF2, EXOG, PARP11, PPP6R3, SPG11, DEK, GDI2, DHX36, MAP4K4, C9orf78, DCLRE1A, ZNF320, FCHSD2, ZNF761, METTL16, PRRC2C, PHACTR3, AKAP7, LARS1, HAUS2, INTS8, ZIK1, PNN, KTN1, ZNF417, ESF1, SCAND3, ZFP69B, MACF1, BCLAF3, NUCLEOLIN, UBA2, BCL10, AASDH, RSBN1L, GSTCD, NEDD9, ZNF43, WDR75, ZNF347, ANKHD1, WWC1, CHD2, RSF1, ZNF397, ALMS1, RO60, DOK5, ZNF426, TMPO, PHTF2, SCUBE1, ARRDC3, ODF2L, FXR1, RMI1, RRP15, BPTF, RIOK2, RSRC2, NCBP3, SRP54, UBE2Q2, ARHGEF26, GIGYF2, ZNF136, SETDB2, PNRC2, ING2, TERF1, CAPN7, RALGAPA2, SENP6, SUZ12, NOVA1, ITSN1, PSIP1, PLAA, CEP63, ZNF429, PHAX, KIAA1143, THAP12, CBX3, UBE2V1, MSH6, AGO4, AIDA, NADK2, NT5C3A, VIRMA, NKAIN3, ZNF431, MCL1, HAS2, MAP2K6, CDCA7L, TAF3, POLI, CDKN1B, TSLIG3B, LZIC, NAA35, TFAM, TNIK, SYNCRIP, SLTM, ADAM17, NOL10, PRSS23, ZNF566, ELOVL2, BIRC2, MIOS, CWC22, G2E3, USP1, EIF2A, YIPF4, EIF3J, LRP5, ZNF160, EIF5B, USPL1, SREK1, ETAA1, PPIG, UACA, PCDH18, CEP290, FGF11, MCUR1, NBPF1, RALA, PPIL4, PDE3B, ZNF660, SNRNP48, HEMK2, OGFOD1, FER, ELMOD2, ZNF418, SMC4, OSBPL6, ZNF569, USP15, MYEF2, ZNF567, KIFC3, IFT38, ZNF223, MFAP1, SSB, GTPBP4, LRIF1, ZC3H13, ZFC3H1, ZNF675, MTERF1, POU2F1, NIN, LHX2, ERICH1, ZNF26, ZNF879, UHRF2, CEP44, TMA16, RIOK1, FZD4, KDM5A, ZNF583, FERMT2, CCDC82, SRFBP1, ZNF326, ZNF519, METTL14, BAZ1B, LRCH3, DOCK7, SELENON, ZNF662, SLC38A9, SDC3, TAF1D, LIN52, PHF21A, CDC5L, CBX5, EPS8, N4BP2L2, DENND6A, TIAL1, FAM184A, DDX18, POLD3, ZNF606, RNF138, YTHDC1, ZFP37, FAM241A, SMC5, RINT1, ZNF652, PYROXD1, FASTKD1, SHTN1, COIL, CNOT8, FYN, RBL1, WDR89, CNOT12, CEP57L1, EIF3C, HNRNPA2B1, ZNF254
Column: 12031_2015_641_MOESM9_ESM.xls-Sheet1-Unnamed_44

Genes (132): UNC119, TMSB4X, GNB1L, FLAD1, BCS1L, THAP3, RPL36A, TBCC, EXOSC3, CSNK2B, FAM32A, MLX, RIC8A, OSER1, CTDNEP1, CDC26, EIF4E2, NFKBIE, SEC13, SLC1A6, MED27, TAF11, OTULINL, POP7, WDR83OS, ANKRD13D, PPIL1, AHCY, PPIH, SUMO2, HBQ1, ECHDC3, TINF2, LSM12, RPL39, TIMM17B, MCAT, LACTB, MAGEH1, R3HDM4, NPM3, MAD2L1BP, GPX8, TMEM183A, H2AC25, DCTN2, SIRT4, AKR1A1, MPND, IGSF21, NLE1, TRIAP1, PGAM1, HACD1, TXNDC15, POLR1H, CRIP2, PHF5A, ADCK2, DHPS, NOC4L, LSM2, EXOSC5, SUPT3H, MRPS16, ARF5, RPL41, B4GALT2, MRPL43, TMEM52, TMEM121, CPVL, FAM89B, GCK, B9D2, TARBP2, CHMP1A, CFL1, DECR2, ABT1, NARF, PNO1, CTHRC1, LY6H, SENP3, CIAPIN1, MRM3, SCO2, MDH2, MIPEP, H3-3A, TMEM11, BTBD6, MED19, GRK6, XTBD1, BRF2, UBE2S, EIPR1, EIF3I, LRRC26, RPS27, STX5, CTNNBIP1, RSU1, TMEM163, KTI12, PRR7, TMEM203, CFAP20, POLE3, MRPL49, DDOST, LRRC17, ERCC2, IER3IP1, IRAK1BP1, WDR18, SAC3D1, MON1A, DDX28, CSDC2, RPUSD2, EMD, RPL7, RPL22, CHST8, CTU2, PTMS, KLHDC8B, SIKE1, TBL2
Column: 12031_2015_641_MOESM9_ESM.xls-Sheet1-Module23

Genes (131): SENP3, CRIP2, MCAT, H2AC25, MAGEH1, CSDC2, TARBP2, SUMO2, OTULINL, PTMS, GNB1L, TAF11, MIPEP, RPL7, PNO1, DHPS, RSU1, B9D2, MRPL49, CHST8, RPL22, BTBD6, MAD2L1BP, MED19, RPS27, PRR7, BRF2, MLX, LACTB, POLE3, PPIH, CFL1, PGAM1, CTDNEP1, BCS1L, H3-3A, WDR18, CFAP20, AHCY, POLR1H, PPIL1, TMEM52, HBQ1, XTBD1, ARF5, R3HDM4, SUPT3H, KLHDC8B, LRRC26, DCTN2, STX5, RPUSD2, MDH2, IGSF21, LSM2, TBL2, FLAD1, TINF2, TMEM11, GPX8, SIKE1, ENDOV, TMEM163, POP7, SLC1A6, NPM3, EXOSC3, TXNDC15, TMEM183A, CSNK2B, EMD, RPL39, CTU2, NFKBIE, TMEM203, TMEM121, THAP3, B4GALT2, MPND, KTI12, MRM3, OSER1, ERCC2, NOC4L, SEC13, PHF5A, GCK, SAC3D1, CPVL, MRPS16, EIF3I, EIPR1, LY6H, RPL36A, HACD1, MON1A, NLE1, DDOST, EIF4E2, CDC26, TMSB4X, ANKRD13D, UBE2S, ADCK2, MRPL43, TRIAP1, EXOSC5, CTHRC1, IRAK1BP1, DECR2, CIAPIN1, MED27, LRRC17, ECHDC3, SIRT4, UNC119, FAM89B, RIC8A, CHMP1A, TIMM17B, IER3IP1, CTNNBIP1, AKR1A1, WDR83OS, NARF, DDX28, FAM32A, ABT1, GRK6, TBCC, LSM12
Column: 12031_2015_641_MOESM9_ESM.xls-Sheet1-Unnamed_46

Genes (182): COL1A1, MMP2, CD68, TCF7, SPON1, DMRTA2, FSTL1, CD300A, PHLDA1, EDNRA, MOXD1, SULF2, CA1, ZFP42, WNT3A, FZD8, COL4A1, SIX5, ZNRF3, SOX2, HMGCS2, SLC24A3, SOX14, LAMA4, LRRN1, DNER, FOLR2, LPAR4, LAMC1, RCN1, VSIG4, FMO1, COL3A1, ZNF487, CHRDL1, FKBP5, NPS, ADGRG1, CRB1, ID4, SCARF2, PGRMC2, RGS13, MAP3K1, CD93, SLC1A4, ERBB2, RRS1, DAG1, FN1, GAS1, ADGRA3, MTHFD1, PRKD2, SOX9, C6orf118, KDR, NLGN3, ETS1, COL1A2, DSP, CCDC81, MTARC1, CX3CR1, NID2, ACE, TNNI1, GPC3, CYP2W1, B4GALT4, CCDC8, PRL, P4HB, CCDC191, ANO2, PTN, PCDHGA12, EPHB4, C3orf70, COL11A1, PTTG1IP, TMEM164, BMP2, SLC26A11, CCDC40, MRFAP1, RASSF9, GAREM2, PTPN7, LHB, ZFAND3, ELN, CHST14, TBC1D1, HELT, PCDHGC3, LTBP4, INHBB, CRAT, SOX6, CFAP100, RGMA, SGSH, GJB2, ANGPT2, HOXC4, WNT7B, NID1, GPT2, TLE1, COL9A1, SORCS2, GALNT10, C22orf42, PCOLCE, CTAG2, VCAM1, GHRH, PARD3, LHFPL2, PDIA6, PCDH12, TFAP2C, TFAP2A, HTRA3, SNX18, SEMA4A, DRC3, FGF19, ZNF396, ODAD4, VIM, SOX1, MYO1B, GPR50, COL4A2, DHCR7, EZR, COL6A2, GAS2L2, LFNG, GDPD2, OLFML3, NPAS3, NPVF, GRM3, PDIA4, CSF1R, SH2D3A, CDH6, ODAD1, KCNJ13, EGFLAM, NMNAT3, PSD2, MTSS2, SLC7A7, CD248, IGFBP5, SMOC1, DDR1, ANOS1, GINS4, CCL3, IKZF1, FKBP10, NKD2, OLIG3, HOXA3, VANGL1, FZD2, TCF21, CCDC146, CXCL12, TCF7L1, GNA12, CCDC102A, PRKD1, SFRP2, RASSF10, PLVAP, LHX9
Column: 12031_2015_641_MOESM9_ESM.xls-Sheet1-Module24

Genes (180): FKBP5, CCDC40, VANGL1, FKBP10, PDIA4, GNA12, ZFP42, PDIA6, RGMA, DDR1, DHCR7, PTTG1IP, ODAD1, FZD8, VIM, ADGRA3, SIX5, FZD2, CRAT, BMP2, PTPN7, GPT2, COL4A1, LAMA4, SNX18, LOC400499, IKZF1, LAMC1, ETS1, PCDHGC5, NMNAT3, DSP, SOX6, ANO2, MRFAP1, LFNG, MTHFD1, HOXA3, NPAS3, NKD2, VCAM1, TCF21, SLC1A4, ANGPT2, HMGCS2, TNNI1, C6orf118, CHRDL1, TCF7L1, LHX9, NPVF, COL1A2, ANOS1, LHFPL2, LRRN1, CCDC191, EPHB4, TMEM164, CCDC102A, SEMA4A, CD68, MTSS2, PHLDA1, ELN, PCDHGC3, COL9A1, CD300A, GJB2, WNT3A, CA1, SFRP2, VSIG4, B4GALT4, PRKD2, PCOLCE, FMO1, SCARF2, TBC1D1, CTAG2, CCDC81, TFAP2C, RGS13, P4HB, OLIG3, GALNT10, COL3A1, ADGRG1, GAS1, PCDH12, IGFBP5, RASSF9, ZNRF3, LPAR4, CDH6, SOX2, COL6A2, TFAP2A, DNER, HELT, HOXC4, SOX1, INHBB, CCDC8, MYO1B, HTRA3, PLVAP, C22orf42, PTN, CFAP100, RRS1, KDR, FGF19, LTBP4, MMP2, SULF2, SLC24A3, WNT7B, CXCL12, EDNRA, NPS, SLC26A11, COL1A1, PGRMC2, FN1, RASSF10, GPR50, CYP2W1, CD93, SH2D3A, ODAD4, ZNF487, DAG1, NLGN3, CCDC146, KCNJ13, GAREM2, ERBB2, CRB1, PSD2, SLC7A7, PRL, EZR, PRKD1, ZFAND3, OLFML3, MOXD1, TLE1, ACE, CD248, RCN1, MAP3K1, NID1, LHB, MTARC1, SORCS2, FOLR2, CHST14, GHRH, C3orf70, GDPD2, COL11A1, GRM3, EGFLAM, DMRTA2, TCF7, GINS4, ZNF396, COL4A2, CSF1R, GPC3, FSTL1, ID4, DRC3, SOX14, SOX9, NID2, SMOC1, PARD3, SGSH, CX3CR1
Column: 12031_2015_641_MOESM9_ESM.xls-Sheet1-Unnamed_48

Genes (86): ISM2, BOD1, CHODL, TMED2, AKIRIN2, REM2, CKS2, MTCH2, CCNC, DPH3, SLBP, TVP23A, MRPL45, PSMD10, NKX2-1, BCDIN3D, UBE2D3, VAX1, GET1, CDKN3, ABHD13, CAPZA2, POC1A, TOR1A, TUBA1C, FXYD6, CLBA1, ATG12, NCOA4, C3orf38, ERICH5, SMIM14, TMEM106C, UFM1, TPST1, UBA3, TPGS2, LRRC28, PENK, H2AZ1, BEND5, TIMM22, GSTM1, DLX6, DARS2, MORN4, GAP43, PTTG1, CDC6, PSME3, COX18, BBS12, VMA21, AP1S2, TMEM68, TNFRSF17, ZNRF2, NUDCD1, AMBN, HENMT1, CCNA1, GPM6A, TOMM22, TMEM97, GSX2, MOB4, TMEM167A, RAMAC, PRMT5, PIP5KL1, NEK2, LYPLA1, DTD2, NIP7, TIMM8A, ARL14EP, UBE2N, PTGES3, CCNB1, SLC35F4, MAD2L1, CCNG1, UCHL1, ARL2BP, IFIT5, DDX25
Column: 12031_2015_641_MOESM9_ESM.xls-Sheet1-Module25

Genes (86): CKS2, PENK, CCNC, VAX1, DLX6, UFM1, LRRC14B, UCHL1, TMEM106C, NEK2, DPH3, PTTG1, CHODL, H2AZ1, CCNB1, GPM6A, GAP43, TMEM68, TMED2, CLBA1, NKX2-1, TPST1, TNFRSF17, AMBN, TUBA1C, CAPZA2, BEND5, VMA21, COX18, DDX25, C3orf38, NIP7, POC1A, ARL2BP, GET1, CCNA1, UBE2D3, AP1S2, DARS2, GSTM1, TOMM22, ABHD13, PRMT5, HENMT1, SMIM14, LRRC28, BCDIN3D, CCNG1, IFIT5, TVP23A, MOB4, ATG12, PIP5KL1, ISM2, CDC6, TIMM22, MTCH2, REM2, RAMAC, MORN4, GSX2, TPGS2, AKIRIN2, DTD2, SLC35F4, UBA3, ARL14EP, PTGES3, CDKN3, TMEM167A, FXYD6, BBS12, TOR1A, ERICH5, SLBP, NUDCD1, SRSF12, BOD1, PSME3, TMEM97, TIMM8A, PSMD10, UBE2N, ZNRF2, MAD2L1, LYPLA1
Column: 12031_2015_641_MOESM9_ESM.xls-Sheet1-Unnamed_50

Genes (486): SNX25, UNC80, RAB27B, FIGN, MYRIP, EPS15, ATP2B4, CDC27, PIAS2, SLC2A3, FLRT1, CFAP251, VSTM2A, MAN1A1, SLC35B4, SLC22A15, ZNF365, ADCY5, FAM3C, PPM1A, LONRF2, CHIC1, WASL, NIPAL3, HACE1, NAPEPLD, RALB, NDFIP2, ITFG1, DPP8, GRIA2, SCOC, CLIP4, SNX10, PLEKHA2, VAMP7, RAB6A, KIAA1217, PFKFB2, DNAJB14, MCFD2, PCDH7, PDYN, CEP170B, KCNAB1, GRM8, ANKRD33B, DLGAP2, STK39, RSPH3, NAP1L2, NAP1L3, PCLO, ETS2, SLIT2, CFAP57, ATP6V1C1, TACR1, PTGER4, CDH9, HTR2C, AKIRIN1, CNOT11, PPP3CB, PLCXD3, KCTD16, GPR55, RORA, CIPC, CDK17, KCNB1, GABRB1, USP32, ABR, RAB11FIP4, UBE2Q1, LRATD1, HECW2, FAM199X, SLMAP, NTRK3, RIC3, VPS35, ZNF106, PDHX, SORT1, STEAP2, RAB11FIP1, UBXN10, FRRS1L, PI4K2A, CAMK4, IDH3A, LRRTM3, PCDH9, GPR180, VAPB, CPEB3, MTA3, SPAG6, GRSF1, INKA2, NEUROG3, SLC25A40, CLVS2, PPP2CA, KCNJ2, LUZP1, AGGF1, TRHDE, CREBL2, EIF5, MYLK3, TIAM1, PRKACB, LONP2, ABCA5, RRP12, EPB41L4B, GPR155, GPRASP1, SLC24A2, CHRNA1, RIPOR2, PLEKHA1, MYO5A, GABRA5, ECPAS, NDEL1, CADM2, TRAPPC6B, IPO11, HSPH1, LZTFL1, ERRFI1, NOCT, WAC, SHC3, CYP26C1, ANKS1B, ELOVL4, RIMS2, ARFGEF3, DUSP6, PLCB4, TLK1, SAMD12, CDC50A, RMND5A, KALRN, RPS6KA3, RARB, OTOL1, VPS36, C6orf120, SARAF, KAT7, OPRM1, RAPGEF5, MFN2, RADX, KCNA2, BTBD1, SLC39A14, UNC13C, SH3BGRL2, ENPP4, ACSL3, SHQ1, PPM1H, SESN1, HSPA9, GABRQ, ENPP5, ANO5, TRAF3, BLZF1, MIGA1, PLPBP, SLC4A1AP, ACTN1, BRMS1L, RDH14, SLC7A14, AAK1, NRCAM, ATL1, TEX2, CAB39L, TGOLN2, FMR1, DLD, ZMAT3, NPTX2, TSNAX, BLTP3B, C5orf22, CHAF1B, PLCB1, PPP1R21, DGKH, KCNA1, KCNA4, ZBTB16, TBK1, PRUNE2, CFAP61, KLF5, MBNL2, NCEH1, RPE, SYNPO2, REPS2, GPR158, SOD2, CACNG5, MTMR2, SLC36A1, TACC1, GPR52, CACNA2D3, SCG2, ACTR2, TCP11L1, BHLHE40, PRKCA, FGFR1OP2, AKAP5, SHANK1, SLC60A1, EXTL2, M6PR, CLOCK, ARL8B, MARF1, CCDC149, ATXN1, NIPAL2, PTPN4, KCNIP4, BTBD8, YPEL2, APP, DSN1, ATRNL1, ARFGEF2, DGKE, SERINC3, ARHGAP6, PPP3R1, AKAP10, NRBF2, PRKAR1A, MRTFB, DCPH1, CHORDC1, TRPC1, ANKRD34B, ELL2, SIPA1L1, CARNMT1, TMEM215, GABRA4, CDHR1, CDC37L1, PPT1, TNR, NCKAP1, ADAM22, NETO1, TMEM184C, LNPEP, GPR26, PTGER3, HOMER1, TMX4, NMT1, NR1D2, BCL2L13, ENOX2, CDS2, EIF2AK1, RAB3GAP1, FAM163A, OXR1, ARL6, TMX3, RNF170, ILRUN, NPBWR1, MAP7D2, PCDH20, TH, FILIP1, INSIG2, BMPER, DCUN1D4, ZFAND5, PPM1K, GRIA4, GRIN2A, CDC42SE2, SENP2, PTPN11, KIFBP, HYCC2, STARD13, MAFG, SPTLC1, MGAT4A, ATP2B1, UBE2W, STK24, TRMT1L, TBC1D5, DNM1L, NIPA2, MAST4, RNF11, HBS1L, GLRA3, MTX3, PRNP, EIF4E3, UHMK1, KIF5C, PIK3R4, CDC40, PPP1R2, RNF6, ACVR1C, TGFA, CDH18, SCRN1, DRD1, RSRC1, MICU3, LRRC57, DLGAP3, MID2, PLEKHB2, AKAP11, MAT2B, RRM2B, PTPRJ, GCC2, SCN1A, VPS4B, GPR6, AK7, NFAT5, MAPK1, DNAJB4, SH3RF2, KLHL2, NR3C2, LIG4, GPR88, SLC25A46, PCMT1, BEND6, SORL1, SEMA3D, ARNT2, ZDHHC21, ANKRD42, RNF149, SLC17A5, MBNL1, ATP1B1, DCDC2, SLC35F3, USP25, PPP1R12B, SUSD5, OPA1, SLC16A6, YWHAB, FSTL4, SYTL5, PAK6, DCSTAMP, SACM1L, COG6, MTMR6, DRC2, LANCL1, AMACR, ERO1A, CHRM5, NALCN, ILDR2, PIGK, CYLD, PIP4P2, EXPH5, NECAB1, KRIT1, SPIDR, SGTB, HS6ST2, EIF5A2, RNF14, BTBD3, PITPNA, VPS41, CEP126, HNRNPH2, GLRB, FAR2, SLITRK3, AFG3L2, SLC7A8, RAB5B, PLEKHA3, SLC16A7, RAB36, SHANK3, RPS6KC1, IDS, OTUD5, ATP6AP2, HTR1B, KLF9, ARHGEF9, CDH8, ZNF483, GPR149, SLC25A32, DCAF6, WWP1, NDFIP1, TMEM33, CALM1, KL, KCNMA1, SLC2A13, RAB3C, PPTC7, EMB, IFT80, ANO3, SOCS5, AMD1, ADRA1D, CASD1, GFM1, B4GALT6, SSX2IP, CDH7, TUBGCP5, NARS1, ARL1, RFTN1, SIRPA, IMMT, TMEM248, FIG4, SUSD1, DNAJA2, ATP2A2, ZDHHC23, PITPNB, APOOL, CNTN5, UBLCP1, FMN2, CLPSL1, C4orf50, SH3RF1, STIM1, ZNF331, EFR3A, RGS7, SLC25A16, TMTC1, ANKRD34C, RIMS1, AHI1, AP5M1, ARMCX3, USO1, TSHZ2, BBS7, COLGALT2, UCHL5
Column: 12031_2015_641_MOESM9_ESM.xls-Sheet1-Module26

Genes (484): NRCAM, SLC2A3, SUSD1, NALCN, MYO5A, NAPEPLD, SPAG6, MBNL1, RARB, RAB6A, PITPNA, APOOL, HNRNPH2, SAMD12, HS6ST2, TMEM33, MCFD2, RAB3C, TMEM184C, KLHL2, TBC1D5, FAR2, CDC27, SESN1, CHP1, EPB41L4B, GLRB, KIFBP, RNF170, CDH9, SORT1, ANKS1B, CLIP4, HSPH1, TNR, HACE1, TSHZ2, RGS7, ANO3, CFAP251, ARL8B, PCMT1, OPA1, FGFR1OP2, BCL2L13, UCHL5, TGFA, NPTX2, DNAJA2, UBE2Q1, CFAP61, ZFAND5, MAPK1, SCG2, LRRTM3, BEND6, ENOX2, SNX10, RMND5A, NMT1, ZMAT3, SLC7A14, OXR1, AMACR, TRMT1L, HTR2C, PLCXD3, KCNIP4, ZNF331, AAK1, WAC, FMN2, TH, GPR155, GABRA5, ATP2B4, SACM1L, ZNF483, CDC37L1, PRUNE2, SERINC3, CDS2, MYLK3, RAB11FIP4, CHORDC1, AMD1, ARFGEF3, NCEH1, RPS6KC1, PPP3R1, CACNA2D3, RDH14, AKAP5, IDH3A, IQANK1, VPS4B, ACTN1, NARS1, DCAF6, NAP1L2, CDK17, PLEKHA1, ITFG1, MAN1A1, ELOVL4, MTMR6, AK7, RADX, GPR6, PCDH9, EIF4E3, RSRC1, SHANK1, ENPP5, GPR180, TACC1, PPP2CA, SH3BGRL2, CNOT11, USO1, MTA3, ARHGEF9, ACVR1C, SEMA3D, KCNA4, TRAPPC6B, PLCB4, KCNA2, PTPN11, TRAF3, PPM1H, RFTN1, LONP2, EIF5A2, RAB11FIP1, LONRF2, CDC40, PIAS2, GRM8, CDC42SE2, IDS, PRKAR1A, WWP1, RIMS2, ARL6, NRBF2, DLGAP3, AKAP10, ILDR2, PIK3R4, UBLCP1, CHAF1B, FILIP1, ARHGAP32, PI4K2A, MIGA1, PPP1R2, UNC80, B4GALT6, IMMT, CYP26C1, ZDHHC23, TBK1, ACTR2, SLC25A46, PRKCA, RPS6KA3, PTPRJ, HTR1B, ACSL3, RAB3GAP1, KCNAB1, PPP1R21, MFN2, KL, NR1D2, ZDHHC21, SYTL5, VSTM2A, SPTLC1, EXPH5, NTRK3, LRRC57, MID2, USP25, PCDH7, UBE2W, KCNA1, GABRB1, SHC3, NIPAL3, EFR3A, PRNP, LNPEP, GPR149, PLEKHA3, C4orf50, YPEL2, CREBL2, ARL1, RAB27B, NEUROG3, CDH7, HECW2, ADAM22, RALB, SLC39A14, TMX3, SENP2, GPR55, TIAM1, OPRM1, BTBD1, TSNAX, UHMK1, KALRN, SPIDR, STK39, DCDC2, TMEM215, DNAJB4, KLF9, BTBD3, GFM1, DCUN1D4, ANKRD42, AFG3L2, LRATD1, PLEKHB2, ILRUN, ZBTB16, MAP7D2, C6orf120, OTOL1, CDHR1, SLC16A7, ZNF365, SCN1A, VAPB, REPS2, GPR52, PITPNB, KIF5C, CHRNA1, SSX2IP, CAB39L, AHI1, STIM1, NOCT, ANKRD63, ANKRD33B, STEAP2, PTPN4, GRIA2, GPR158, MTMR2, SH3RF2, PDHX, ABCA5, ECPAS, PIP4P2, RRM2B, ERO1A, KCTD16, SLC36A1, NAP1L3, IFT80, PCLO, PPTC7, SLC22A15, CADM2, HOMER1, MYRIP, SARAF, RAB5B, ADCY5, CFAP57, CARNMT1, PLCB1, TLK1, TGOLN2, RIC3, GCC2, HYCC2, USP32, ATP6V1C1, CALM1, ERRFI1, DUSP6, ARMCX3, ARFGEF2, SLMAP, AP5M1, PPT1, DPP8, ADRA1D, ATP6AP2, SORL1, FMR1, DGKE, TACR1, ATL1, NCKAP1, ENPP4, TMTC1, PPM1A, CDH8, KLF5, STARD13, UNC13C, SGTB, SLITRK3, CHIC1, KRIT1, KAT7, GPRASP1, NETO1, GPR88, PFKFB2, RNF6, CDC50A, GRSF1, TMX4, MICU3, EXTL2, IPO11, SLC2A13, CCDC149, VPS35, CAMK4, COG6, MAT2B, RIPOR2, SLC24A2, DRD1, DSN1, TEX2, RNF14, C5orf22, SLC16A6, ABR, ATP1B1, NDEL1, BLZF1, RPE, VPS41, SLC35F3, AKAP11, KCNB1, ATXN1, APP, ETS2, M6PR, UMAD1, FIG4, DRC2, SIPA1L1, SH3RF1, MAST4, CIPC, SLC25A32, PDYN, PPP1R12B, ATRNL1, ATP2B1, OTUD5, SIRPA, SLIT2, YWHAB, GABRA4, SLC17A5, MBNL2, CYLD, HBS1L, WASL, DLD, GLRA3, KCNMA1, PPP3CB, SNX25, RIMS1, BLTP3B, RORA, KCNJ2, MTX3, NFAT5, DCPH1, NDFIP2, GRIA4, CEP126, MARF1, BBS7, KIAA1217, SLC35B4, AGGF1, ARHGAP6, MGAT4A, AKIRIN1, TRPC1, CEP170B, SYNPO2, SLC4A1AP, PLPBP, DGKH, RRP12, CASD1, PPM1K, HSPA9, CPEB3, FIGN, GPR26, NECAB1, COLGALT2, CLOCK, ARNT2, RAB36, CNTN5, EPS15, DNAJB14, EMB, GRIN2A, PTGER3, STK24, CACNG5, DNM1L, TRHDE, ANO5, VPS36, DLGAP2, SCOC, SLC7A8, PTGER4, FLRT1, FAM163A, SLC25A40, RNF149, FAM3C, LUZP1, ARHGAP36, SOCS5, MAFG, PIGK, ZNF106, SCRN1, RSPH3, BHLHE40, UBXN10, RNF11, SLC25A16, TMEM248, DCSTAMP, EIF2AK1, RAPGEF5, BRMS1L, VAMP7, PRKACB, INSIG2, ATP2A2, BMPER, NR3C2, PLEKHA2, CHRM5, FAM199X, LANCL1, TCP11L1, NDFIP1, CLPSL1, ANKRD34C, LZTFL1, CLVS2, SUSD5, LIG4, NIPAL2, SLC60A1, INKA2, ELL2, MRTFB, EIF5, SHQ1, FSTL4, PEG3, NIPA2, CDH18, ANKRD34B
Column: 12031_2015_641_MOESM9_ESM.xls-Sheet1-Unnamed_52

Genes (927): SOX11, ASXL3, CENPU, NES, ZBTB14, BRME1, TKTL1, ZNF135, SNCAIP, SOX4, NR2C1, RHOBTB1, TSPAN2, ZNF346, SFPQ, SRSF11, TRMT10B, MN1, PRPF3, CNPPD1, POLDIP3, RBM39, PTMA, ZNF30, ZFP69, SRBD1, CD5L, ZSCAN16, NGFR, SLC44A5, MYCN, REPS1, PFKFB4, POGLUT2, NDC80, FNBP4, EPHB2, CNPY4, EDC3, USP3, CCAR1, ZNF3, UIMC1, SBF2, SEMA3F, SEMA6C, ZNF428, BBS9, JUP, TOR1B, ZNF35, TIA1, ARL9, ZNF18, PPM1D, ANP32A, SKA1, GTF2H4, FANCC, ARMH4, PDCL, SF3A1, KIF15, HARS2, C2orf68, E2F2, CEP95, CENPH, FUS, LRFN4, FARP1, AFG2B, NHSL1, WNT5B, TDRP, LIMK2, IGF2BP2, FBLIM1, TCF19, DRAXIN, KNSTRN, FADD, ZNF211, CD24, GNB4, BAX, TCF3, CREB3L4, APOL4, FNDC11, BMF, RFX1, CIRBP, ZNF766, TRAFD1, RTKN2, CACFD1, ZNF85, GPBP1, ZNF224, NME6, RBM6, THAP2, KIF23, TFPI, DYNC1I2, LIMD1, CCDC77, ZNF709, EPB41, SIAH1, LEMD1, ZNF558, NHEJ1, EFNA2, WDR19, NFE2L3, NVL, MEIS2, ZNF559, PRSS27, SDK1, PLPP5, LDAF1, YPEL1, RCL1, ZNF589, FJX1, KIFC1, CBFB, COG4, TIFA, HDAC3, KRT19, KMT2E, ZNF333, ZNF620, CAVIN4, DDX55, NCAPH, CDC45, PGBD1, MORC2, TCTN2, KIRREL1, ISG20L2, ZNF174, RCC1, RTL8B, PCBP1, TRAF7, TLCD3A, GNG4, CENPA, DTL, DUSP18, FAAP100, DHRS13, HEATR3, CSK, SVIL, KCNK10, UBE2I, FANCG, SMARCC1, MPPED2, TRH, AXIN1, STK32B, ZNF334, MTA2, ZNF649, ZNF287, CCNA2, TRIT1, PRPF39, JARID2, EEFSEC, TIGD2, NUP107, ZNF528, HNRNPA3, C3orf62, RTF1, KIF20A, HMGCS1, SPSB3, SHB, MMAA, RAI14, BFAR, SPC24, DYRK2, TRIP4, NAA40, ZNF273, CBX8, FAT4, CIDEB, ADGRG2, DLGAP5, ELAVL1, KLHL41, ITPRIPL1, PRIM2, CENPK, MIS18A, METTL3, RBM10, MLLT10, SET, BLMH, CELSR1, CDC25A, PLK4, ZNF852, ANKRD53, MYC, LYAR, CCDC88C, KLHL13, MCM7, RBM8A, THSD7B, KIF26A, MAML1, SAFB, ZC3H18, PHF14, SNAI2, PA2G4, SRSF4, PUM3, GAS2L3, GORAB, REC8, SHF, CENPE, UHRF1, MRRF, USF1, KANSL1L, DNAJC9, CHST11, ZNF491, HNRNPH1, DNAJB5, KNOP1, JADE3, ZNF625, XPA, PPP4R1, TOE1, ZBTB5, CCDC50, ZBTB22, DHX9, IFRD1, UBE2R2, SGO1, RFC5, DMPK, MYCL, MKRN3, SRSF6, CDK5RAP2, EBF4, ZSCAN9, ZSCAN2, SRSF7, CTBP2, RUFY1, FOXM1, CACNG4, KRABD2, TRIM28, RBM4B, ZNF16, CDC42EP4, SLC25A15, IGFBPL1, CXXC4, CDH24, CKAP2L, E2F5, VARS2, CPAP, CSTF1, NELFA, AATF, UNK, PRPF6, RCBTB2, YBX1, CDH3, ZNF274, RBMX, AKAP8L, ZNF671, ELF2, PAFAH1B3, PRRC1, MAPK7, PCLAF, EEF2, TBP, PCDHB7, PROK2, LOXL3, ZNF256, POU3F4, PTX3, TFAP4, SLC1A5, POLR3C, CIP2A, NTF3, MKI67, ZNF71, RTL8A, VCF1, DTD1, MTHFSD, CERS5, EXO5, STC1, MEX3D, HNRNPAB, ZNF615, MPZL1, MARCKS, DPEP1, ARAP3, FAM184B, GTSE1, SAFB2, SEMA4G, INTS9, NKIRAS2, ZNF302, TTC28, RPIA, DCHS1, PTK7, S1PR2, ZNF23, CASP6, EPHA8, PFN3, ZNF555, TTK, VEZF1, ZNF22, XPNPEP1, CNTLN, SLCO5A1, DLL1, ZNF830, SKA2, SART1, DNAAF5, MKS1, ZNF527, SPC25, MED20, WEE1, HNRNPA1L2, GOLM1, MTRFR, LRRC37B, CISH, ZNF419, TDRD3, MIDN, DDX52, PIMREG, KLF11, EXOSC10, CADM1, HIRIP3, SOX12, LTB4R2, ZNF682, NAGK, MELK, ITPKC, LEMD2, MOB3A, EIF3B, VASH2, ARMH3, GPSM1, ZNF181, UCK2, B4GALNT4, ARHGAP11A, SUPT20H, PPP1R8, TAB1, TBC1D14, TOP2A, DCX, GCC1, ZNF564, SRRT, GPR139, MMP15, DAZAP1, DONSON, CDCA7, VHL, KCTD5, CTPS2, RND3, IGDCC4, PPP2R3B, AIM2, FHDC1, UBXN2A, GTF2F1, SNW1, NEUROG1, RAF1, CD276, DVL2, ZNF311, MCM10, SMARCAL1, MACROH2A2, ST8SIA2, PALMD, CHD7, ZNF841, SRGAP1, TNC, CHMP6, EXD2, OSGEPL1, MDM4, MYD88, GINS1, ZNF454, NTN3, PDE10A, FGFBP3, ZSCAN21, GNL2, ZNF250, ZNF462, PHF21B, EPHA3, ZNF124, ZNF17, BTG1, NSUN3, ASGR1, CCDC97, ARHGAP17, ZNF90, KIF4A, CNTRL, WDR5B, ING1, ZNF234, CSNK1E, ZNF565, CNNM3, HNRNPK, ZNF561, BIRC5, DISP3, NFYC, STK10, PRKAB1, UTP6, THOC1, CBX1, ZNF669, SYNC, GAL3ST4, TAF1A, EHD1, ORC6, KCTD11, TRIM16, KRABD4, TPX2, KIF18B, ESS2, MFAP2, TRIM26, FBXW8, RADIL, IL17RD, LMBR1L, HNRNPF, CXorf38, PHETA1, MARCKSL1, TRMT13, ZNF121, ZC3H10, MUS81, INTS15, AKR1C1, NELFCD, HBG2, CCDC112, ACTR5, PAGR1, CNTFR, ENAH, POLR3D, IGLON5, PPM1G, RFLNB, BTN3A1, KNL1, POU3F3, THADA, CPXM1, PES1, NUP160, EIF4B, PTGIS, DDX23, DLG5, CCNB2, MMP11, IQGAP2, RFXAP, LMAN2L, WNT11, CCDC14, PRKX, RCC2, NXN, LUC7L, TFIP11, FDXACB1, ZNF793, LENG9, WDR76, LBR, GNAI3, PBK, EZH2, UPF3B, F2R, SINHCAF, CDKAL1, TMEM131L, ZNF77, ZNF562, C17orf58, RBBP6, LBH, CEP78, SUV39H2, ARVCF, CDCA2, GEMIN5, ZNF354B, SMARCE1, VPS37B, NOP58, INTS6L, STT3A, ZNF586, IPO4, SCN9A, HYCC1, KIF2C, NAP1L4, ZNF266, UGDH, TSPAN18, SERINC2, FBN3, SLA, ZFP2, LRRC45, SH3GL1, GART, CNOT2, EWSR1, EFNB1, FAM111B, RAB8A, ZNF212, THOC2, VAV2, OS9, BLOC1S4, SF3B4, PLK3, KCTD15, PTPN12, PUS7L, ZNF608, ACIN1, GMIP, WDR20, CDCA8, S100PBP, ZNF154, C4orf46, CECR2, ZBTB8A, PEX1, ZNF143, ZSWIM6, KIF18A, PHC1, MCMBP, MSANTD2, GMEB1, PARD6G, ODF2, DPYSL5, C22orf23, NONO, HNRNPD, LINS1, LMNB2, ARFGAP3, ZNF551, NUP93, FBXO5, CDC42EP3, ST6GAL2, FBXO42, DBR1, GRIP1, MXD3, HDAC7, ZNF232, NUP54, ZCCHC8, IGFBP2, DDX31, HDGF, ATF1, SQLE, VPS37D, TMEM44, AZU1, LIX1L, ZNF20, ASF1B, SSRP1, ALDH18A1, FGD3, ZSCAN26, PAXIP1, MAPRE1, ZNF501, TAL2, LSS, SOX5, ZNF133, HNRNPU, PHF12, ZNF484, ZBTB12, REXO4, METAP2, TPM4, ZNF502, FZR1, RAD51, ASPM, MEIS1, CEP55, PRPF38A, SLC25A53, TRIOBP, PRR11, WDR33, CEP89, ZBTB8B, PLEKHA7, DCAF15, MAZ, TSR1, SMTN, PSMC3IP, ZNF117, PARP16, PDAP1, NUP85, CCDC174, ATF5, ZNF114, VAT1, SPMIP5, ZNF821, AURKB, RNF146, BUB1, OTOR, ZNF836, IDH1, CCDC66, ZKSCAN7, COLGALT1, RRM2, EPB41L4A, PRMT2, POU3F2, MGAT2, PELP1, SGO2, BRF1, NOP56, RHNO1, NUF2, RNPEP, HJURP, DDX46, H1-10, TIGD1, PDE9A, ZNF227, FBXO46, CTDP1, CASP2, ZNF7, ZNF618, ZNF300, STAC, NAT16, FRMD3, CHTOP, PIBF1, ZNF420, TMSB15A, SCGN, RBMX2, TES, TIGD5, GPC2, OIP5, IGF2BP3, ZC3HAV1L, CDCA4, MSI1, CHEK1, TUBB2B, SOWAHC, NCAPG, RBFA, AVPR1A, BRD1, CRLF3, AKR1C2, LSM8, SH3BP2, INTS4, STX2, IVNS1ABP, KDM1B, NEO1, BUB1B, SHISA2, GALNT2, QNG1, VIPAS39, AAR2, POLR1E, JHY, POLG2, ZNF532, FANCF, SF3B2, POLE, CTNNBL1, SEC61A1, LEO1, DSCC1, RNF122, HMGXB4, OFD1, ZNF146, ZNF550, IRF2BP2, TIMELESS, PLEKHG2, CDK11A, NT5C2, MYBL2, MASP1, MYT1, IQCB1, CCNL1, EOMES, VANGL2, PBX4, CA12, CLTCL1, BUD13, PXDN, THG1L, POLA1, STK38, CSPP1, PPP1R18, SPSB4, FOXN4, RNASEH2A, H2BC9, SLC7A6OS, RBM28, NSUN6, NASP, HNRNPM, METTL2B, JMJD6, U2AF1, YY1, ZNF548, ZNF34, XKR8, MARK3, SH3PXD2B, ADAMTS7, SERBP1, RBM4, LOXL2, SWT1, IFT81, MRGBP, IGSF9, BUB3, TRA2A, RAE1, SMC6, TROAP, HNRNPR, SULT1E1, ZNF177, MCM5, MTA1, TSEN2, SMIM15, CCDC137, ZBTB9, ZNF439, ZNF319, MED22, PATZ1, ARF6, VCAN, PURG, SIRT6, SMTNL2, TTLL1, HEATR6, HBEGF, CBS, ZCCHC7, KLHL25, AKT1, PHETA2, DPYSL3, PTPN2, CDCA3, XRN2, FABP7, XRCC1, DKC1, UBE2C, MRFAP1L1, TTF1, ZNF789, MPHOSPH10, UBIAD1, CDIN1, DNAH10, C1orf56, SAMD14, PMM2, PAPOLA, NUSAP1, MVD, ZNF195, HBG1, EIF2B1, ACVR2A, HNRNPDL, NFIL3, ZBED1, THAP11, SPDL1, NCBP2, FTSJ3, SETDB1, UTP14A, CENPF, CARMIL3, PASK, CASP3, PIAS4, ASCC2, LPL, MAP4K5, ACD, FBXO30, DDX5, COCH, POLD1, LRRC3, ST8SIA4, CBX2, BAG6, MED23, DDX19B, TTC27, ZNF677, CPNE1, MTHFD2, SOCS2, NCAPG2, H3-3B, RAVER1, ZNF354A, TSKU
Column: 12031_2015_641_MOESM9_ESM.xls-Sheet1-Module27

Paper: PMC4644211 (part 9 of 11)
